Paper: PMC7477402 (part 1 of 4)
Gene lists read by software from the paper's tables and supplementary files (Rummagene). Names were converted to human gene symbols, whatever the organism studied; row order is not kept.

Column: jcav11p6122s9.xlsx-Nega_and_Posi_correlation-Table_S8_Genes_Negative_and_Posotive_correlate_with_SLC27_in_THCA
Caption: Supplementary table 8  Click here for additional data file
Genes (660): PNKD CYSTM1 ABHD1 MPV17L2 NECAB3 ATP5MC1 NOPCHAP1 VPS16 RCAN2 PDHA1 HSD17B10 ELP6 ATP5PO HDDC3 EMC9 TMEM220 OTOS SMUG1 ECI1 DPCD NDUFB3 PPCDC CDIP1 SWSAP1 TRPT1 PLGRKT ESRRA SYPL2 MMP15 GPS1 CKMT1B COQ9 SLC18B1 VAC14 SGF29 POLDIP2 COMMD7 PKIG KLHDC3 PRELID1 WWOX SWI5 PTPMT1 GNA14 ASPSCR1 HEXIM2 LDHD CFAP221 MPPED2 EEF2KMT UROD LGI3 CHLSN KCNJ11 ATP5IF1 ZNHIT2 NETO2 CFL2 NDRG2 MTARC2 NUDT8 DYRK4 SSNA1 ALKBH4 HES1 NDUFAF3 FAM50A RAB4B COX7A2 CCDC24 PRTFDC1 PREB SLC25A35 GALT TOR2A GABRB3 ODAD3 MYOM2 CA4 SURF1 NTHL1 DCLK2 NDUFAF8 COQ4 PEBP4 FAM3A FREM2 MT1E GSTM2 CDC25A NT5C3B FBXO15 COX6B1 SERF2 NDUFC1 CNPPD1 MCCC2 PAK6 OXLD1 NPRL2 EDF1 OXSM GAPDH NAPA SLC25A42 VDAC3 IYD SNX11 SLC25A11 GPD1L FHIT ZNHIT1 RTN4IP1 HLF MBLAC1 RBP7 C16orf89 PNPO KLHL3 TIMM17B CCS DCTN3 TRMT9B HGD COX7B TPO AP2S1 COX8A PRDX2 NDUFB6 PFKFB2 LRRC2 SFTPD SYP ARHGAP22 MESP1 ATP5MC2 NDUFB11 CACNB2 TG CYB561 QRICH2 CLYBL NDUFS8 ALDH2 KRT10 AURKAIP1 DHODH P3H4 CMC2 MZT2A SLC25A20 CYB561D2 ADGRV1 TMEM161A MTLN ATP5MJ TMEM116 TMEM129 SYNM THAP3 NRL EXOC3L2 DBI PRXL2A PSRC1 IFTAP MRPL58 SRPRB MRPS33 DIO1 PGP BNIP1 ABHD14A SULT1A1 FAXDC2 SNTA1 SLC16A11 VAV3 NDUFA3 BDH1 PDRG1 IFT43 SPX MED11 SLC2A4RG TMA7 BOLA3 SYTL3 PIGQ RAB3A NDUFB2 ATP5MF HSF4 FAHD2A TOMM40L ATP5ME CLN3 GCSH HAGH BCAP29 LOC728743 ANAPC15 MPC1 APOO SLC26A4 BCO2 CAMKMT PHPT1 ZNF580 MON1A MALSU1 ATOX1 SOX12 DUSP15 NDUFA9 SHARPIN CHCHD5 ATP5PF SSU72 NOL3 UBE2D4 FH MRPL2 SFXN4 ACTMAP OGFOD2 NDUFB10 MAPDA TMEM253 HMGCL HSD17B14 MYT1 MTARC1 ANKRD39 TEX264 ACSS2 TIMM8B CALR MICOS13 CLCNKA SLC29A2 PLEKHJ1 GCAT RPS6KA1 SMDT1 MRPS15 CISD3 PEF1 SMIM7 ATP5PD MRPS11 GNMT ALDOA METRN MLF2 TANGO2 DCXR DUS1L NDUFA12 ASRGL1 ARHGAP24 FAM167A SPR RAB24 MAN1C1 PTGES2 NAA38 BSPRY TMEM14B INPP5J AIFM1 MROH7 PAM16 ALDH9A1 COX7A1 GATD3 MRPL55 IQSEC2 MTFR1L KCTD8 MRPL34 GCDH GATB NDUFS6 IFT25 CATIP ARL4D POLR2J ARHGEF10L MIEN1 PEBP1 SLC25A10 GAMT RPP25 STK32C CHCHD10 BSG D2HGDH COX4I1 SMIM19 KCNQ1 CORT KPTN C6orf136 APRT MMAB FASTK KCNAB1 MRPS34 TRAPPC6A GATM NDUFB1 SLC25A45 SEPHS2 KIF22 TMCO4 NALF2 TRAPPC12 AQP4 MGST3 OGDHL HAUS7 MRPL28 NDUFS7 NUCB2 LEKR1 SLC26A9 MDH2 CARS1 MRPL24 ABHD14B CLMB CIMAP3 GRB14 SDHAF1 ZNF438 MTX1 ISOC2 COPZ1 MDP1 MRPL53 SLC35B1 MRPL54 TRIM58 MRPL22 CINP DHRS13 MVB12A PCYT2 MAZ FAM53B RABEP2 BEX3 FGF11 TIMM13 PRADC1 TMEM141 RBPMS2 CHCHD1 CYC1 TMEM254 NDUFS3 DHRS7B HINT2 CCDC110 SCARB1 COA3 TXNL4A SDSL ABTB3 TMEM88 MRPL12 ATP5MC3 RIDA ANKRD24 ACOT1 COPE PSMB6 COPS9 SLC26A7 NDUFB4 ECHS1 HYPK ENO2 SLC16A10 BORCS6 TCF7L1 SHBG MT1X MZT2B NDUFB9 MTIF3 STOML1 BAD SLC39A11 COMTD1 OR2W3 GPER1 TSFM PLCD4 SAT2 PLEK2 COX17 GRIN2C UNC119 ANO10 MOCS2 PRR15L MCRIP2 NMRAL1 NDUFA1 PRDX5 FKBP1A MCUR1 HADHB COX6C SPATA24 ACADS PARK7 PHYH C1orf21 SLC2A4 SCGB2A1 TBCE HHATL MAGIX PGF ECSIT HACL2 LAMTOR1 EBF4 PPM1H RND2 ITPR1 KY CCDC167 RFXANK CAPSL TSLIG1 ANXA6 FHL1 CHCHD2 COX14 FBXO10 SLC9A1 TRMT61A MSRB2 FAAH NRSN2 CDADC1 CCDC159 SMARCD3 ACAD8 GPAM ELMO1 SPTBN4 POLD2 HDHD3 UQCC3 C3orf18 SPEF1 LRRC45 SLC25A39 RILP COX4I2 TMEM37 MTHFS UST MVD ATP5F1D ATPAF1 TMEM80 IFT20 MACIR ZSCAN1 MRPL57 BLOC1S1 CDK2AP2 CCDC107 SF3B5 SLC27A5 VEGFB KCNIP3 WASF3 PHGDH SULT1A2 UQCRQ PPIF C19orf25 FKBP4 UQCRH SELENBP1 FBXO16 CCNQ MICOS10 SGTA BFSP1 NAXE IGSF22 BAP1 GLI4 PEX11G UQCC2 PNMA6A ACSF3 C1orf56 BTNL9 UBE2M APOM HIGD2A NDUFA13 COX5B POLR3K DPP7 ATPAF2 SORBS2 RNASEK GSTM4 SH3BGR BCAT2 COQ3 NUDT16L1 NME4 NHLRC1 ANKS3 JMJD7-PLA2G4B TMEM223 QDPR NT5M DIO2 POP5 CEMP1 COX6A1 USP2 SLC4A4 SNRNP25 RAB26 MT1F FAM81A ATP5F1E ETFB LGMN ATP5MK TYSND1 COX7C ALG14 SUCLG1 AAMDC DUOXA2 MARCKSL1 MAPRE3 NDUFB7 RNASET2 ESAM PLAAT1 PAXX PIERCE1 FKBP2 UQCC6 HSD17B8 TMEM256 NDUFV2 CDK5 COASY ACSF2 HSD17B1 UQCR10 B9D1 TMEM175 NDUFV3 SDF2L1 OCEL1 AS3MT DGLUCY DNAJC4 TPMT NCAM1 METTL23 TECR VIPR1 MRPL41 RAB17 C8orf48 ANAPC11 LSM10 IQGAP2 MRPL16 COPZ2 ACACB CEBPA MRPS26 SLC25A29 SIRT4 ATP6V0B KATNAL2 BIN1 SLC5A8 PSMG4 ENSA ZNF467 RBBP8NL SLC15A2 MAP1LC3A PPARGC1A L3MBTL4 ATP6V0E2 MRM3 G6PC3 GNAS IAH1 NDUFA2 BLVRB UQCR11 COX5A ASGR1 CDON NDUFA8 COL23A1 IDNK NDUFA5 NDUFA7 TMEM11 ATP5F1C IDH3B ENDOG MRPL27 RPP25L MRPL21 CTIF SEC61B WDR83 TACO1 FBLN7 SOD3 SLC33A2 NDUFB8 UROS RPS19BP1 PPFIA3 ATAD3C C15orf61 NDUFC2 SLC39A14 NAGLU LYRM9 NUPR1 MORN2 QPRT WDR72 ZNF688 GPR160 FN3K ATG4D SRA1 DNPH1 TMEM147 RNF157 FOXRED1 DTNB

Column: jcav11p6122.nxml--Unnamed_0
Caption: 10 DEPs from UALCAN and analyzed their correlations. We first analyzed the only upregulated SLC**2**  The positive and negative correlation of 8 differential expressed genes with each otherTPOHGDFHL1SLC26A7COL23A1CDH16CA4TCEAL2SLC27A6#
Genes (8): COL23A1 CDH16 SLC26A7 CA4 FHL1 TPO TCEAL2 HGD

Column: jcav11p6122s8.xlsx-UALCAN_top_updown_250_genes-Unnamed_1
Caption: Supplementary table 7  Click here for additional data file
Genes (248): GJB3 INHBB NR1D1 S100A1 KLHDC8A KRT80 PLPP2 ZCCHC12 GDF15 TMPRSS4 LEMD1 LGALS3 CRABP2 SLC1A5 CLIP3 SEZ6L2 DRAM1 GABRB2 NPC2 EPS8 SCG5 PHYHIP SYT12 B3GNT7 CDH3 TMT1B FNDC4 SERPINA1 GGCT MANEAL ITGA3 SPP1 CLDN16 LPL TNFRSF12A ALOX15B RASD2 BMAL1 ADAMTS9 MRC2 KLK7 TCIM HES6 TNC PALM ALDH1A3 HPN NICOL1 CDH2 STING1 ADORA1 CCND1 SOX4 RSPO4 LAD1 PLXNC1 S100A4 PDZK1IP1 LIPH PRDM1 RAB27A CNFN SFTPB ETV5 ALOX5 SYTL1 RAMP1 PCSK2 ERP27 UPP1 B3GAT1 MFGE8 PHLDA2 COL8A2 CD55 GJA4 EMILIN2 TGFA INF2 THRSP ARHGAP36 S100A6 STRA6 MYO1G NOD1 ICAM5 NRCAM EVA1A LRRK2 DIRAS3 ARHGAP23 TMEM163 LRATD1 FXYD5 TNFRSF21 TGFBI NFE2L3 COMP CHI3L1 C19orf33 GNLY DHRS3 HEY2 PDE9A ETV4 PLCD3 S100A5 PC FSTL3 TGFBR1 B3GNT3 S100A2 SLC35F2 PTPRU TM4SF1 RDH5 TIMP1 PCSK1N QPCT PLAU BBC3 DMD CHST2 SPOCK1 LAMB3 IGF2BP2 LRP4 TGM2 MUC1 TUBB3 HLA-G APOE P4HA2 CFI PDE5A TBC1D2 SHROOM4 IL1RAP G0S2 IGFBP6 SLC34A2 UNC5B ICAM1 TMEM79 MFAP2 COL1A1 UBE2QL1 PPP1R1B PSD3 DCSTAMP ALDH3B1 FOXQ1 PHLDA3 DPP4 SPOCK2 PTPRE STK32A HMGA2 ARMCX3 IGSF1 CTSH NELL2 BNIPL CLDN1 LPAR5 PTP4A3 CYP2S1 SERINC2 ITGA2 SCN1B CRLF1 KCNN4 NGEF NECTIN4 MDK TESC CAMK2N1 LY6E ECM1 PDLIM4 CTHRC1 TACSTD2 TSC22D1 CITED1 ELF3 KRT19 PRR15 RUNX1 ABCC3 FAM43A FN1 ADM DTX4 AMIGO2 KLK10 TUSC3 SCEL LONRF2 BMERB1 GALNT7 PRSS23 DUSP5 ITGB4 AGR2 NRP2 MXRA8 TMC6 SFN LCN2 ERBB3 TOP6BL GALE NGFR GRB7 TMPRSS6 MET GOLT1A CXCL17 TPD52L1 APOC1 RXRG CXCL14 CDC42EP5 CTSC MPZL2 PNP IER5L LRG1 MGAT3 TNFRSF10C HLA-DQB2 FAM20A SLC27A6 PROS1 PLAUR ENTPD1 CST6 GABBR2 FRMD3 DUSP4 SLPI SDC4 PELI1 CTXN1 CYP1B1 BID DUSP6 POSTN

Column: jcav11p6122s8.xlsx-UALCAN_top_updown_250_genes-Unnamed_6
Caption: Supplementary table 7  Click here for additional data file
Genes (242): TCF7L1 GADD45G GRIN2C LMOD1 TFCP2L1 PRDM16 RARB ADGRA3 CHRDL1 MTARC2 LRP2 STARD13 LAYN CDH16 CCN2 ELMO1 IPCEF1 SCARA5 IER2 TMEM220 SMAD9 ITPR1 BMP2 ZMAT4 ADH1B ZBTB16 ID4 CAMK1D ALDH1A1 ELAPOR1 DACT1 FAM3B SYNE1 SPIRE2 TNS3 PRKCQ PODN NR4A1 PBX4 CCL21 MYH11 PRR15L MAFB ABI3BP ACACB HSD11B2 SOD3 SEMA3D LYVE1 FABP4 TFPI NMNAT3 FRAS1 TRMT9B ANK2 JUN IQGAP2 RYR2 CSGALNACT1 FMOD WASF3 HGD PDLIM3 SGCD FXYD1 IL33 GCSH PFKFB2 MT1M SLC5A8 TPPP CACNA2D1 SLC26A4 CPAP GNA14 ANKRD37 DPT DPY19L2 SLC26A7 DCN GPR183 AOX1 EGR1 FCGBP ISM1 GPC3 NCAM1 ARHGEF28 LIFR CFAP210 EPHB1 SRF BMP8A TMOD1 RGS16 ADGRV1 SLC25A15 LTF FBLN7 SORBS2 CLCNKB BCL2 RCAN1 CCDC85A OGDHL IP6K3 SNAI1 KIT MT1F FAM167A FHL1 SPATA13 FOSB TNFRSF11B TSPAN5 KCNK2 KATNAL2 TLE1 TLE4 ANGPTL1 LRIG1 PLA2G7 MT1G HLF LPAR1 MIOX TG CWH43 WSCD2 FBXO30 IGFBPL1 IRS1 IFTAP APOD ALDH1B1 FAXDC2 OGN TOB1 MATN2 ENPP1 TCEAL2 CRYAB ATP2C2 FGL2 CA4 HSPB6 CITED2 MPPED2 CXCL12 AQP4 OTOS C7 ARHGAP24 CCDC146 MFAP4 SLC5A5 AIF1L SMOC2 DIO2 FIBIN DUSP15 HBA2 EGR3 HKDC1 GLT8D2 DNAJB4 SLC25A25 TUB TMEM139 DIO1 WDR72 HBA1 FOS EFEMP1 GPM6A SLC29A4 TPO PAPSS2 CFD FHL2 TMEM171 PWWP3B TBC1D4 GATM SLC1A1 DPP6 TMPRSS3 PLA2R1 CRABP1 CCN1 PLSCR4 RAP1GAP AAK1 CDON HBB COL23A1 DEPTOR TNXB SLC16A2 SLC25A33 SHANK2 SLC39A14 SRPX PI16 MAPK4 ABCC4 TRIM58 IYD CPXM1 KCNIP3 ROR2 EDN3 ZFPM2 MLF1 PKHD1L1 DLG2 LONRF3 PKNOX2 EPHA3 CAVIN2 GBP1 MMRN1 SPX LRRC2 SLC4A4 LGI3 ARHGAP6 NUAK2 BEX1 FBLN1 WWOX C3orf52 SYTL3 EGR2 FHDC1 MYOC PRKX TFF3 NEXN SCUBE3 KLF6 PPARGC1A

Column: jcav11p6122s8.xlsx-N0_all_differ_from_GSE60542-Unnamed_0
Caption: Supplementary table 7  Click here for additional data file
Genes (272): MADCAM1 MT1E CRABP1 AIF1L STARD13 PRR15L WDR72 SERTM1 LRRC2 ID4 SLC25A33 COL23A1 TNFRSF11B KCNK2 TCEAL7 AGTR1 ANGPTL1 CFAP126 SNTA1 FMOD SCARA5 FOXA2 SCN3B LRP2 MAGEL2 EGR1 LRRIQ3 OSR1 POLI HSD17B3 FOSB LRFN5 MAMDC2 IPCEF1 KIT SLC25A15 ANKRD37 GPR83 ADH1B MTARC2 SMAD9 TMEM178A SOD3 IGFBPL1 ANKRD18A RGS16 ZBTB16 TOB1 ANO5 PKNOX2 LMNTD2 FABP4 CIB4 MPPED2 TBC1D4 ANK2 DIO2 PLEKHG4B ACSF2 OTOS MT1X SLC4A4 TDRD9 CCL21 FAM3B BEX1 ALDH1A1 ASXL3 SMCO3 SEMA3D EGF DIRAS2 OGDHL NTS PDLIM3 LIFR PROX1 RGS17 TMEM139 ITPR1 RBM20 FOXF1 RNF150 MT1HL1 BMP2 CRYAB RPL36A TNN FIBIN CAPN6 MISO1 AQP4 DIO1 CETP SLC26A7 HLF CDH16 ADAMTS5 PEG3 SOSTDC1 PAPSS2 PLA2R1 SHISA3 MROH7 AOX1 PRIMA1 CAPSL ID1 IRS1 ELAPOR1 TFF3 CCDC85A NETO2 PKHD1L1 GHR MAFB SLC24A3 TSPAN5 DEPTOR CNMD TCF7L1 SERPIND1 SERHL2 NEB ZMAT4 PRKX IFT70A MT1F TFCP2L1 DGKI STXBP5L MT1G DLG2 VLDLR CFD RTN4RL2 PRTG IFTAP PLA2G7 SUCNR1 FCGBP PGF RGS8 DYNLRB2 ZFPM2 LINGO2 ARHGAP24 CA4 C8orf88 PTX3 JUN PTTG1 HSD17B6 WSCD2 ATP2C2 PCOLCE2 DDX43 PBX4 TPO STEAP2 PPP1R15A MT1M SPAG5 RASSF9 SGCD ELMO1 KCNIP4 C16orf89 MMRN1 LRP1B ADGRA3 CITED2 RBM24 GPR155 OCA2 PLCH1 SYNE1 B3GALT2 SLC25A2 PPARG TFPI DDX25 IQGAP2 ZNF536 FHL1 RELN SORBS2 MT1H EPHB1 AGR3 EYA2 GDF10 TMEM220 HOGA1 PRAG1 SALL4 SCN4B CCDC146 MYL12A SAMD5 CYP27B1 HGD DPP6 CD36 MT2A RAG2 CLCNKB TBC1D28 SLITRK5 KCNJ13 ERO1B DPT SLC35F4 MRO IP6K3 NR4A3 SCGB2A1 SLC26A4 ADAMTS3 AGPAT4 SYNM CUX2 UGT8 TRIM58 PPARGC1A TFF2 ESRRG ODAM GLDC SLC16A2 FLRT1 GSTM3 CWH43 DPY19L2 GJB6 GPM6A PLEKHH1 TLE4 FAM167A AVPR1A TENM2 SYNDIG1 TENT5B HBB ID3 TMEM171 IER2 SPX CTH SRARP NOL4 EGR2 BMP8A TBX22 LYVE1 GLT8D2 SMOC2 ROR2 GNA14 LRRN4CL CLUL1 ART4 LGI3 MIOX PWWP3B RYR2 C8orf48 CPAP SERPINA5 CCDC110 PAK3 NUPR1

Column: jcav11p6122s8.xlsx-No-up-diff_from_GSE60542-Unnamed_0
Caption: Supplementary table 7  Click here for additional data file
Genes (401): SPATA18 B4GALT6 ULBP2 KLK7 TMT1B XPR1 TCIM IGFBP2 DDB2 COL10A1 TNFSF15 MYH10 TMEM154 KCNS3 PDE5A SCG5 PHYHIP BEAN1 SPRY1 CDC42EP3 CAMK2N1 HLA-DQB2 EPHA2 PTPRG UCN IL1RAP KL EMP3 PROS1 PRSS2 SDC4 GALNT7 RSPO4 EPHA4 PAM PDGFC CYP4B1 CYP1B1 CKLF SHC3 HPGDS UPP1 TBC1D2 KLHL2 FGF1 FAM43A TM4SF4 IER5L MDK RYR1 GALE NGEF RASD2 CORO2A SYT12 SLC34A2 LIPH FOXQ1 TPD52L1 PRSS3 ACSL5 CXCL2 GLRB HIGD1B ADM USP18 KRT15 PNP CTSH LGALS3 MPZL2 TMEM255A TNFRSF21 ARSJ CITED1 RASA1 CXCL17 ZNF208 PLXNC1 BHLHE40 KLK11 SFTPB REEP3 SUGCT HMGA2 SERPINA1 B3GAT1 MVP IVL SFN COL8A1 IGFL2 NKX3-2 ASPNAT PC BMAL1 YPEL4 DCSTAMP PRICKLE1 FJX1 FAS SLC22A31 TMEM130 LPAR5 PTP4A3 TNFRSF12A MFGE8 DIRAS3 GLT1D1 MGAT4B TRPC5 PPP1R1C BNC1 CHI3L1 KLK10 GDF15 LAMB3 ADAMTS9 FRMD3 PCDHB2 CHPT1 RIMS2 IGSF1 MAD2L2 SNX30 CDC42EP1 AHNAK2 GABRB2 CTSC FRMD5 ICAM4 ALKAL2 ENDOD1 NOD1 CD207 MAPK13 MORC4 PSD3 ARHGAP36 CLDN10 FAM178B MTMR11 ECM1 KCNJ2 CD1A CA11 ETHE1 LAMP5 FAXC FLRT3 INHBA BAG3 C19orf33 CST6 BID IGFBP6 ETV4 UNC5CL MKX SLC17A5 TGFBI NFE2L3 CDH13 PDZRN4 MMP7 DRAM1 CD109 CLDN16 SH2D4A RNF175 ECE1 PRR15 MLLT11 CXCL16 BCAT1 CDC42EP5 TNFRSF10C ENC1 LCN2 NOX4 SLC39A10 TPSB2 CLDN9 LCN6 CLDN7 CRLF1 ETV5 ADK ITGA2 TNFRSF10B COL3A1 SPOCK1 SYTL1 SLIT1 TIPARP MRC1 TMPRSS4 LEMD1 CDH11 CHST2 GNA15 ARRDC2 DAPK2 KCNK5 ST6GALNAC5 NT5E FSTL3 GBP3 ALOX15B COL5A1 FN1 ZCCHC12 RAB27A DHRS3 MACC1 SPINK2 KISS1R GGCT LGALS1 KRT19 COL8A2 QPCT ZMAT3 DUSP5 MCTP2 LRATD1 MAP2 FAM110C INHBB TOP6BL PCDHAC2 SOX4 HTRA4 MBOAT2 NAB2 SGMS2 CXCL8 COL1A1 IGF2BP2 MANEAL MRC2 CCL20 CCND1 PLCD3 CCL7 LRP4 GAP43 MICAL2 S100A2 NXN ROR1 PMEPA1 TMEM100 ARMCX3 STK32A SYTL5 CHGB C1orf116 GLDN RNF24 LONRF2 SDK1 THBS2 CCDC148 TENM1 LMO3 CDH6 ICAM1 RAB38 LAMC2 GRB7 WNT5A CDH2 PLAU NELL2 HEY2 UNC5B MXRA8 C2CD4A NRP2 ENTPD1 FLNA SHROOM4 ZNF404 PRSS23 LURAP1L IGF2R AHR AGR2 CRABP2 VCAN ALDH1A3 TIAM1 HRH1 PLAG1 KCNN4 SPHK1 EMB MYEF2 MFAP2 TNIK MILR1 LCA5 NPC2 SGMS1 ALOX5 UBE2QL1 ICAM5 DPP4 PDLIM4 S100A11 AMIGO2 BLACAT1 CORO1C APOC1 TMC6 VASN PLAUR LY6E MAMLD1 ST3GAL5 CLDN2 KLHDC8A RBBP8 RSAD2 TREM1 TTC39B TMEM200A GOLT1A HPN DUSP4 NRCAM SLPI CLDN1 SCEL EVA1A SLC47A1 DOK2 MEGF9 CXCL14 TGFA RXRG COL11A1 CDH3 TUSC3 TMCC3 PDZK1IP1 MET ERFE CD44 ABCC3 INAVA SUSD4 EPS8 COL13A1 DPYSL3 GALNT12 LDLRAD3 FAM20A SCARA3 COMP TIMP1 MUC1 GUCY1B1 DTX4 TGFBR1 GRHL3 LRRK2 PTCHD4 SLC27A6 STMN2 TNFAIP6 MTUS1 PCSK1N CPA3 CLEC5A SIPA1L2 CD55 FAP CTHRC1 NMU NANOS1 GABBR2 PCDH7 SYNC TMEM163 ALOX5AP CX3CR1 XKRX CPNE4 DUSP6 ITGA3 PLEKHG1 ADGRG2 MYO6 ZNF233 TACSTD2 PLEKHA4 DOCK9 CFI NRIP1

Column: jcav11p6122s8.xlsx-No-down_from_GSE60542-Unnamed_0
Caption: Supplementary table 7  Click here for additional data file
Genes (305): MT1HL1 CUX2 ODAM OGDHL WDR72 DEPTOR CD36 ITPR1 DGKI CCDC146 TBC1D28 MT1E LRRC2 CFD AQP4 CWH43 PLEKHH1 FHL1 SHISA3 ALDH1A1 PTTG1 EGF MT2A ATP2C2 SLC25A33 CAPN6 TCF7L1 MTARC2 PROM1 GJB6 LIFR LGI3 PRAG1 SCARA5 GBP1 MAGEL2 RPL36A ANKRD18A DLG2 LRP1B FAM167A LMNTD2 EYA2 NR4A3 ADIPOQ TFF2 MT1X PLCH1 DDX43 TOB1 APOD TMEM171 PWWP3B SLC25A2 CAPSL MAMDC2 PRR15L LRP2 ANGPTL1 FABP4 MRO RBM24 MPPED2 ANK2 FOSB PKNOX2 TSPAN8 PRTG DNAJB4 GPM6A C8orf88 SYNDIG1 NOL4 RELN OSR1 DDX25 ANKRD37 CDH16 B3GALT2 SRARP PGF MAFB MT1M KCNIP4 WSCD2 SORBS2 IQGAP2 ZNF536 JUN CYP27B1 C16orf89 ERO1B TFF3 RASSF9 GPR155 CA4 TCEAL7 GSTM3 EDN3 EGR1 DIO2 ADAMTS5 TPO RTN4RL2 STARD13 RYR2 GNA14 EPHB1 ZMAT4 DIRAS2 SMOC2 CLCNKB PDLIM3 PPARGC1A EGR2 CAVIN2 HSD17B6 TFPI SLC35F4 BEX1 PAK3 TOX SLC26A4 CCL21 SCGB2A1 SAMD5 ABTB3 TENM2 SERTM1 TCEAL2 LYVE1 TLE4 ROR2 TBX22 KCNK2 GLDC POLI ID1 HGD NEB AGPAT4 AGR3 LTF PTX3 IRS1 CNMD FMOD TSPAN5 SLC43A3 SERPINA5 SLC24A3 CITED2 MIOX PAPSS2 SERPIND1 ZFPM2 COL9A3 BBOX1 C8orf48 VLDLR CORO6 STXBP5L LINGO2 DPY19L2 HOGA1 PROX1 RNF150 TNN TENT5B SYNE1 IFTAP RGS8 MT1H PPARG FCGBP IGFBPL1 MISO1 ADGRA3 FIBIN SOD3 ATF3 SPX SLC1A1 ARHGAP24 OGN MROH7 TMEM139 SLC26A7 GLT8D2 FLRT1 SUCNR1 SALL4 BMP2 MADCAM1 OCA2 ART4 LRRIQ3 TNFRSF11B SYNM SPIB PBX4 SLC25A15 TDRD9 MMRN1 STEAP2 AGTR1 PLA2G7 TCL1A TBC1D4 CRABP1 NTS CNTN3 CCN1 CTH CFAP126 RGS2 ELMO1 GDF10 HBB HSD11B2 ADAMTS3 LRRN4CL ASXL3 SPAG5 KIT SMCO3 DIO1 CCDC110 IPCEF1 PPP1R15A HSD17B3 ZBTB16 IFT70A DPT SCN3B GPR83 ANO5 SLITRK5 CETP PLEKHG4B ID4 FOXA2 PRKX ID3 NUPR1 FREM2 CPAP COL23A1 SOSTDC1 LRFN5 MYL12A CHRDL1 CRYAB FAM3B ELAPOR1 PKHD1L1 UGT8 RERGL RGS16 CLUL1 AOX1 RBM20 SGCD RAG2 CIB4 ACSF2 PLA2R1 TRIM58 SLC4A4 TMEM178A CCDC85A MYOC OTOS SCN4B PEG3 SLC16A2 ESRRG KCNJ13 SEMA3D SNTA1 ADH1B SERHL2 IP6K3 FOXF1 HLF AVPR1A DPP6 MT1F PRIMA1 AIF1L SRPX IER2 MT1G GHR TIMD4 TFCP2L1 RGS17 BMP8A TMEM220 FOS DYNLRB2 NETO2 SMAD9 PCOLCE2 RSPO3

Column: jcav11p6122s8.xlsx-N_up_FC_4_from_GSE60542-GENE_SYMBOL
Caption: Supplementary table 7  Click here for additional data file
Genes (49): KLK7 SFTPB RYR1 DCSTAMP TMPRSS4 PROS1 LIPH ZCCHC12 PDZRN4 CITED1 TRPC5 COMP SLC27A6 KLK11 KCNN4 TM4SF4 PDZK1IP1 EVA1A LRRK2 QPCT SYTL5 RXRG C19orf33 KLK10 AMIGO2 FAM20A CLDN10 MXRA8 SLC34A2 DUSP4 DPP4 CLDN1 LAMB3 LRP4 TNFRSF12A NELL2 CBLN1 LPAR5 IGFL2 TMT1B NFE2L3 PRR15 LEMD1 C2CD4A CDH3 FN1 GABRB2 CAMK2N1 KCNJ2

Column: jcav11p6122s8.xlsx-N_down_FC_0_25_from_GSE60542-GENE_SYMBOL
Caption: Supplementary table 7  Click here for additional data file
Genes (83): ADH1B DIO1 TSPAN8 GLDC DGKI TFF3 MT1F RELN MT1M TNFRSF11B ANGPTL1 FIBIN ZFPM2 GPM6A IGFBPL1 RBM24 PKHD1L1 GJB6 LYVE1 DPT TFCP2L1 C8orf88 PAPSS2 BEX1 SH3GL2 MT1G MPPED2 GHR OTOS RASSF9 FAM3B AGTR1 FGF13 TCEAL2 MMRN1 RERGL KIT PWWP3B GDF10 SPX MAMDC2 AGR3 CAPSL SOSTDC1 COL23A1 SCARA5 FABP4 ELMO1 SLC26A7 CDH16 SLC26A4 ANO5 IPCEF1 MT1H RYR2 SLC4A4 CA4 CNTN3 RAG2 PROM1 CWH43 ROR2 LRP1B CHRDL1 OGN SLC25A15 GLT8D2 DPP6 TPO IFTAP LIFR PLA2R1 DLG2 RASSF6 SEMA3D AOX1 HGD FHL1 TBX22 TDRD9 SERTM1 UGT8 ZNF536

Column: jcav11p6122s6.xlsx-all_diff_in_iPTC-Unnamed_1
Caption: Supplementary table 5  Click here for additional data file
Genes (179): COL22A1 CSTF3 TPO EVA1C CD36 PLSCR3 F12 CTHRC1 SDC2 HGD SAP30BP BDNF C1QBP HDAC2 BTD MRPL49 S100A11 ZC3H11A SOD2 TGFBI MPRIP PLVAP THBS2 ATP5MC3 MRPL17 ATP6V1G1 FAP ZC3H13 VCAN CELF1 GFM2 NFU1 ZNF326 AZGP1 RNH1 OGT GRPEL1 F13B DDX3X SORBS2 NUP205 TP53INP2 STK25 MVP RALY GIT2 MRI1 MRPL46 MSN PIK3C3 SERPINA4 CPQ MICU1 PTRH2 DDX18 COL23A1 MYBBP1A CS RBM19 MRPL3 ORM1 PGAM2 NCBP2 PPIG ELAPOR1 PLEC RPL37A THUMPD3 TCEAL2 TTN RABGAP1L KRT80 AKR1C3 LMNA CNOT10 AIF1L ITPR3 SLC26A7 NEBL ADH1B LETM1 MB CACNA2D1 MRPL22 ATP5IF1 PPP4R4 MRPL37 IQGAP1 ETFA HNRNPR VMA12 APOBEC3D TIMMDC1 TMEM119 RPL22 ATP6AP1 KRT2 KHDRBS1 DUOXA1 PRSS1 TG PLEKHA7 DDX5 ATP6V1G2 COX17 NAMPT CTTNBP2NL CA4 ALDH1A1 MPP7 RAB36 MCU KRT10 MYEF2 JAM3 RPL23A CDH16 HNRNPA3 TMEM214 MIPOL1 FGA CSF1 ZSCAN18 ATP5F1B RPS15 LYRM7 MRM3 ABHD16A FZD1 COX7A1 PES1 LRATD2 HEG1 PLP2 HSPD1 XIAP SMARCA4 MSR1 HSPE1 SPATS2L RTN4RL2 SLC27A6 RAB6B SGPL1 EPB42 RFK MRPS35 FAHD1 TIGAR ITM2B COX6C HBG2 VPS50 SCAMP3 CD34 SHISA5 MIF FBL RPF2 NNMT G3BP2 RBMX TFAM FEN1 LMNB1 NCAM1 GSTM2 CA1 PML SLFN5 VPS35 MICOS13 CHCHD3 LAMP2 PUS1 FHL1 ATAD3A FASTKD4 HNRNPC
